Paper: PMC12203121
Gene lists read by software from the paper's tables and supplementary files (Rummagene). Names were converted to human gene symbols, whatever the organism studied; row order is not kept.

Column: CTI2-14-e70041-s001.docx-1-Marker
Genes (24): NCAM1, FCGR1A, TNFRSF18, FAS, B3GAT1, TLR4, CD14, FCAR, CD101, TREM1, ENTPD1, TIGIT, CD33, CD68, F3, MME, PTPRC, CEACAM8, CD4, IL7R, CD8A, CD36, THBD, CD86
